Source: Rummagene, which extracts columns of genes from supplementary tables. Genes are given as human symbols even where the study used another organism, and not in the table's order.

Genes (830): TRPM4, GNRHR, MCPH1, FZD4, ALDH1A3, PRKDC, CD40, IFIH1, MECR, HFE, GFI1, PDYN, SMAD9, SULT2B1, NDUFB9, PAK1, GNPTAB, SRC, XRCC4, CRBN, MRPL44, CALM3, CD55, PSPH, ADGRG1, CHKB, SLC9A1, NDUFV2, XYLT1, BMPR1A, CYP21A2, DHFR, ANK2, TFAM, NAGS, ALDOB, HMGCL, PPCS, AMT, FGG, D2HGDH, JAK1, PCNA, LONP1, FOXC1, DNAJC12, ZAP70, NDST1, GLE1, PUS1, MMADHC, MCOLN1, HGD, ZNHIT3, TREM2, GRIN2B, TNFSF11, SLC1A1, QDPR, TBK1, PLCG2, DBH, UMOD, ATG5, CFI, MMAA, COL2A1, SATB2, ASL, MCM5, GNMT, ACAT1, PCYT1A, SGPL1, XPNPEP3, GNA11, TGM1, ABAT, PLD1, PTPN23, ENO3, AP1B1, EFEMP2, DARS2, KCNA1, MUTYH, FOLR1, CSF2RB, FMO3, C3, TBL1XR1, ORC1, TYROBP, DCPS, GABRA1, ASPH, HADHB, IL17RA, TSFM, PDHB, LHB, PAH, ACE, TTPA, SYNGAP1, KIF5A, TRIP13, PYCR2, F7, MYL1, GAN, TSC2, COASY, IDUA, RELN, ATP1A3, KRAS, BCL11B, ATP1A2, PYGL, POLR3B, PLA2G7, NDUFA13, CSF3R, LIPA, GALM, WRN, PAX6, SMARCB1, RNASEH2C, GRID2, NNT, PPP2CA, USH1C, HOXA13, HOGA1, ACADVL, GLDC, PEX5, GSR, APC, ADAM22, SLCO2A1, ZMPSTE24, ATL1, TYRP1, NADSYN1, FANCE, ATP2A2, CYP1B1, POR, VPS33A, RFXANK, MDH1, MGAT2, PLA2G6, ACAD8, EXOSC2, CTSF, CDC42, NDUFS2, MSRB3, CYP24A1, NAGA, UGDH, F10, HARS2, PMS2, AGT, ADA2, TNFRSF11B, CYP2R1, AKR1D1, AGXT, FECH, BANF1, ESCO2, GYG1, NSD1, BMP1, FDX2, TYMP, IL7R, FXYD2, HCN4, HOXB1, SACS, SHH, CRAT, F13A1, RAB18, UBA5, PARK7, RAD51, HADH, PRKN, SEPSECS, CUBN, CYB5R3, CPS1, LARP7, SOS1, SAG, RASA1, PSMB9, NDUFS8, HNMT, MRAS, ALOXE3, TBX5, RASGRP1, GP1BB, MAP2K2, RPS19, PNKP, GRHPR, MTR, GATA4, MSX1, LCAT, XPR1, OXCT1, GATA6, TEK, TRMT10C, UBR1, PDGFRB, CDH3, OSGEP, GM2A, P4HTM, KL, KCNE2, DNAJC6, WWOX, TDP1, ERCC1, PSAT1, STRADA, HSD17B4, GALNS, AKR1C2, TNNI2, ENG, FARSB, PKD1, RYR2, TRIO, SLC35A1, TUFM, MOCS2, FAS, RNASEH2A, CD27, HMBS, SI, EML1, PSMB8, TRPV6, ALDH7A1, ORC4, PLOD3, GFPT1, ETHE1, STK11, GOT2, ABCD4, TPP1, GABRA5, CFL2, MERTK, PPP2R1A, PBX1, TPI1, AUH, NGF, TJP2, ADAMTS13, AKT3, MYO5B, NAXE, FGFR2, PRDM12, PC, TRIM37, GALT, MDH2, ALAD, WNT3, HMGCS2, RNPC3, EIF2B3, CYB5A, GNB3, BCL10, ATM, TAC3, ATIC, NDUFA10, GRM7, EFL1, TRPV4, PTEN, DPYD, FOXP1, ATP7B, GALK1, FTO, PPT1, MTOR, KCNJ5, IFNGR2, EP300, LCK, COX4I1, NFE2L2, ANTXR2, ERCC8, GALNT3, NPC1, FGB, PHYH, KCNB1, TBX3, PANK2, KCNQ2, DGAT1, STAT2, PRNP, PDE4D, KREMEN1, IVD, NPC2, EIF2B4, SYT1, CDT1, SERPINA1, EIF2B5, MTMR2, HEXB, MICU1, ATP5F1A, GLUL, PI4KA, TRMT10A, LSS, COX6B1, UQCRC2, GLI3, MTHFD1, BBS9, FXN, SCN1A, OTULIN, PFKM, PKD2, KYNU, TASP1, ANGPTL3, MMP20, NT5E, TIMM22, SPRED1, ETV6, HYCC1, CHN1, DCLRE1C, NTNG2, CLPP, SIGMAR1, ORC6, NCF2, MLPH, TNFRSF4, MEF2C, ABCA1, PNPT1, CDH1, NR3C2, PDE6C, DLAT, FARS2, AICDA, NDUFB3, ELANE, KCNQ5, SFTPC, SUOX, CDK19, IDH3A, PNP, GALC, SMAD4, TSEN15, PSEN1, ERCC3, AURKC, MMACHC, AK1, LEP, UMPS, PAX8, EFTUD2, PTS, CLDN19, NCF1, STT3A, RECQL4, MAD2L2, NDUFV1, NTRK1, EPHB2, ACADS, CASQ2, TULP1, ABCG8, IL6ST, MYT1L, FKBP14, SNCA, TF, CA2, MUSK, TPRKB, CTSA, ATP5F1D, PPP1R15B, AP4M1, SLURP1, TCF12, PLG, GATA3, ERCC4, TRPV3, AARS2, EGLN1, GNAO1, TKT, IL21, ACP5, MALT1, TMX2, KLHL40, SEC23A, TAF6, MRE11, CAD, ERCC2, IL36RN, DPAGT1, SMPD1, TNNT2, SARS2, ACVRL1, GPD1, MPO, KIF7, TNNT3, RIT1, ITGB6, STAMBP, ITGB2, ERCC5, SLC12A1, BCKDHA, ITPA, PCSK9, C1S, PCYT2, PPP2R5D, SCO1, EIF2AK3, BCL11A, DDC, KNL1, NIPBL, MRPS14, CBS, PYGM, PHKG2, SEC24D, CFTR, SNX10, COQ8A, CP, DLD, FOXC2, MTRFR, JAG1, KCNH2, LAMA2, NFU1, ASPA, BLM, PEX13, UROS, SYT2, RNASEH2B, PTRH2, TUBGCP4, UQCRB, POLR3A, COLEC11, SGSH, CACNA1A, VRK1, CTSK, LIMS2, UBE2T, ECHS1, WNK4, AHCY, POLR1C, LIG4, IGF1, NSMCE3, SOX2, XDH, NKX2-5, ASS1, BCKDHB, AGA, NR3C1, PCCA, GPT2, TONSL, B4GALT7, RNASET2, FGF10, SLC12A5, DHODH, ASAH1, CHD7, FGF12, GRIK2, PGM3, SOX11, DNAJB2, GUCY1A1, CYBA, ARSB, CANT1, EXOSC3, SUCLG1, AGTR1, CD8A, GAA, GCDH, MAN1B1, ACO2, HIBCH, VDR, HINT1, SPARC, CACNA1G, NDUFS4, OTX2, CSTB, NDUFS6, PLA2G4A, CD247, MRPS7, SCARB2, RNASEH1, MMUT, CA8, GAMT, XPA, GALNT2, ATP8A2, KLKB1, MRPS2, CTH, RPGRIP1L, BCAT2, PRSS1, GNB5, PSAP, GFER, FBN1, EDC3, NR5A1, HNF1B, DOCK8, EHMT1, TUBGCP6, GSS, UNG, TAF2, BRCA1, LEPR, KITLG, ETFDH, GALE, DDOST, SETD1A, TRNT1, TRPA1, GABBR2, ACADM, BMPR2, ZBTB24, FADD, GRIN2D, SPAST, FAN1, GAD1, TDO2, GUSB, DBT, SIN3A, ATL3, NECTIN4, KMT2D, LAMB1, FGFR1, YARS2, HEXA, NOG, FBP1, NDUFB8, PLCE1, INPPL1, GRIN2A, PCK1, EPCAM, UQCRQ, STAR, DHH, WARS2, CDK6, CAPN5, NF2, STXBP1, RFWD3, C1QC, PGAM2, ALX3, GHRHR, GPI, PEX3, HIKESHI, GLRX5, MLYCD, PNLIP, FLCN, TBX19, ALDH3A2, KMT2A, MRPS28, ALDH4A1, MTRR, APRT, SMO, NDUFS7, WEE2, NDUFS1, TH, IL11RA, CTSD, CFB, COL1A1, MAP2K1, PNPO, CA12, ACADSB, RASGRP2, EIF4A3, TAF13, C1QBP, SUMF1, CNNM4, NRAS, MIP, DNMT3B, OAT, KCNK4, MTHFS, MMAB, SERPINH1, ARL6, GBE1, CRADD, MED23, MRPL3, TALDO1, TOP3A, UCHL1, LINGO1, CHAT, PLAA, CREBBP, KCNQ4, ROR1, PYCR1, TRIM2, IYD, ALDH5A1, PEPD, HRAS, CD59, ZMYND11, DYSF, DNMT3A, ABCB11, MRPS22, LIPT1, CD36, PCBD1, DNM1, GINS1, PDXK, CD79B, EIF2B2, BOLA3, MAG, RPS24, CTSC, TAT, ATP2A1, DPYS, MOGS, BRAF, PIK3CD, NDUFA2, RET, RTN4IP1, FUS, AK2, SBDS, PAPSS2, ST14, ETFB, NUP62, RPGRIP1, IL6R, SCN10A, GLB1, CYP11B2, EIF2AK4, USB1, TPK1, USH1G, DICER1, NCF4, CRPPA, FSHB, CENPE, BIN1, ESR1, DIS3L2, TBXT, PDX1, KANK2, PHGDH, B3GAT3, VAPB, EIF3F, NDUFA9, HPGD, RPS26, PPP3CA, MYOC, ATP6V1B1, RAG1, HSD11B1, MRPS23, PSEN2, STN1, MTHFR, UBE3A, TUBA4A, TPM2, IGHMBP2, IL10RA, KLF1, CORO1A, HPCA, ARPC1B, ETFA, IDH3B, ACY1, EIF2B1, SCN2A, SRD5A2, ATP5F1E, LHX4, THG1L, KCNH1, PPIB, NUP107, LHX3, MET, PMM2, MTTP, NGLY1, CAPN1, PGM1, RPS17, POMGNT1, HERC2, SLC4A4, SMAD3, PRPF4, ABCG5, CYC1, IFT54, ASNS, ERBB3, ARHGDIA, GLUD1, ARG1, DMGDH, MMP2, GBA1, CYP17A1, BPGM, INPP5E, NDUFS3, GTF2E2, ADSL, IL2RA, DGUOK, EMG1, SUCLA2, NMNAT1, TCF4, DUOX2, DAG1, PRMT7
Column: media-2.xlsx-ST_1_known_gene-Symbol; media-2.xlsx-ST_1_known_gene-GeneID

Genes (26): ADRB2, CALM1, TPMT, HMGCR, CYP2C9, TPK1, HRAS, GCK, MTHFR, NUDT15, CASP3, MSH2, VKORC1, NPC1, CCR5, CBS, CXCR4, UBE2I, ACE2, CASP7, LDLRAP1, SUMO1, TP53, HMBS, PTEN, BRCA1
Column: media-2.xlsx-ST_3_DMS_spearman-Symbol; media-2.xlsx-ST_3_DMS_spearman-GeneID; media-2.xlsx-ST_4_DMS_AUROC-Symbol; media-2.xlsx-ST_4_DMS_AUROC-GeneID

Genes (20): HRAS, MSH2, BRCA1, CBS, MTHFR, ACE2, HMGCR, CASP7, TP53, CASP3, CALM1, NPC1, GCK, UBE2I, NUDT15, TPK1, TPMT, ADRB2, SUMO1, HMBS
Column: media-2.xlsx-ST_3_DMS_spearman-DMS; media-2.xlsx-ST_4_DMS_AUROC-DMS

Paper: PMC10760286
